Gene lists read by software from the paper's tables and supplementary files (Rummagene). Names were converted to human gene symbols, whatever the organism studied; row order is not kept.

Genes (2351): TAFA4, STON2, MUC12, NRCAM, USP34, FOXK2, ZNF236, PDE4D, SYT8, SIPA1L1, XKR4, NT5E, CAB39, KLKB1, SERPINB5, GPR151, CNGB1, SMOC1, PSMD6, RHOD, HNRNPUL1, IPO9, SMOC2, KCNE4, ENTPD2, PRICKLE2, GPR158, CTNNB1, DNAH17, STAT3, MTTP, ARHGAP39, TMEM184B, SYNJ2, ZACN, ANO4, ZIC5, PARD3B, ATP8A2, RUVBL1, IMMT, CHST11, BRINP3, GRIN2C, RUNX1, TRIML2, VSNL1, EFR3A, WFS1, FAM234A, SLC4A8, PAPPA2, DOCK10, TRAPPC9, ENTHD1, DR1, RBFOX3, FRMD4A, MICALL1, VSX2, HECW2, KLRC4-KLRK1, NCOA5, SGK1, ADAMTS17, MAPKBP1, GABBR2, SLC52A1, OTUD7A, FAM78A, PGCKA1, SPTBN2, SH3D19, ZNF541, EGFL7, B4GALNT4, SLC1A2, ANKRD44, SSBP3, RNASE6, BCL11A, GHSR, ANXA11, TTC9, TRPS1, STAB2, IKZF1, MS4A1, PTPRS, KCNB2, EBF4, MRPL16, LMO2, NTRK3, NAALAD2, CD2, SULF1, ARHGDIB, AK8, TEX15, TUSC3, SLC6A17, VPS13D, PPARGC1A, SERHL2, MROH2A, SAP30BP, SHOX2, FGFR2, CACNG2, PALM3, HLCS, MAP3K9, CDKL4, ANKRD13D, SLC25A21, ZNF665, TRERF1, LHFPL4, CHST15, RPA1, NR3C1, CRTAC1, SYTL3, TBX5, BFSP1, TECPR2, DPP10, CSK, CD14, ERGIC2, PRUNE2, FILIP1, OPCML, CDC42BPB, TRPM2, CCN4, EPHA7, ASTN1, OXT, NR2F2, SEZ6L, TPD52L2, TENM3, LYPD5, SLC8A2, STK35, COL9A3, DDX60, UQCRC1, SHISA2, PPP1R10, DLC1, AASDH, HSF5, SPMAP2L, CD5, UNKL, SPO11, TBPL2, ATP1A1, CCDC126, PSMC4, LZTS1, SULT4A1, ABCA4, NPC1, IQCJ-SCHIP1, NIN, CACNA1E, KCTD2, PDE2A, LPIN2, NOX3, PCGF6, SLC9A9, NPY1R, PAX7, UBAC2, CHI3L1, CELF1, RGS12, SEC24D, PAX3, DRAXIN, PHYHIPL, CACNA2D4, BAHCC1, CCDC92, ZNF696, SDR42E1, ZIC1, FYN, KDM4B, CRLF3, RNLS, IL18BP, CPEB3, TGFBR2, LAMA2, ELAVL4, EFCAB8, ID3, LRCH1, OTP, METTL16, TTC39A, DOCK4, KCNK15, GARRE1, RYR1, SYT4, NOTCH1, BLNK, ISLR2, DOHH, DCC, LIAT1, CDH13, SGCD, TRAPPC3, PKHD1, EHMT1, VAX1, PITPNA, APOL6, ALDH1A1, PGAM1, PTDSS2, LRRC8A, IL4I1, FNDC7, MAN1B1, RHCG, E2F6, ARHGEF18, ANKRD30B, ARTN, ZBTB47, ELL, TACSTD2, GK5, FNBP1, HRK, PPP2R5C, CRMP1, ATP8B3, PXDNL, MEX3A, TEX36, ARHGAP5, ATP2A2, CCDC81, USP33, PATL2, VIPR2, RUNX2, GIPC2, DRD2, CLU, KCNJ6, RXRA, SUN1, PARP1, FBXO7, SLC17A3, KRTAP2-3, FTO, ADCY9, PCSK2, METTL9, GRAMD4, GUCY1A2, TSPAN9, H2AC25, KRT27, WIPF3, JAKMIP2, PARS2, DAB1, KLF13, GRIK1, LYN, RBM47, ELFN1, ACTL6B, CBLB, APLP2, GSX1, DPF3, TSPEAR, LGALS4, RRAGD, TMC8, NRG3, HHLA1, HTRA1, NEDD1, SLFN5, ARHGEF4, MLXIPL, ZNF488, NUP153, VPS53, EPG5, CNTNAP5, EBF2, ITM2B, PRKG1, FGR, TBATA, GLRA1, PTPRO, SORBS1, ETV6, TENT4A, GRK5, PTPRZ1, GALNT2, ZXDC, NWD2, DNMT3B, RAPGEF1, ANHX, CTU1, PARP16, KMT2C, LRRTM4, FBXO41, POC1B, PLSCR1, GATAD2B, ITGA11, CSMD3, SLCO1A2, BTBD16, GABRA4, UNC13A, ZNF469, RGCC, LCP1, ROBO1, ARMH3, HSPBP1, UBASH3A, HPSE2, GPR78, TMEM132C, SWAP70, FYB1, IGSF11, MAP3K7CL, CCSER2, CD82, MAPK4, DMBX1, SYT5, TMX1, AOAH, ASIC2, PTPRU, RNF19A, CDK6, TMEM179, TAB2, SBSPON, EPS15L1, NAV1, POU6F2, KCNG3, IL17B, ZFYVE28, TGFB2, LIMD1, CROCC2, SNX24, STEAP1B, SMCHD1, ADA, RNF144A, UVRAG, MTURN, PIGT, GRIA2, MED16, RGS8, TGOLN2, FBN1, GHRHR, DSCAM, CASS4, KCNQ4, DRD4, COL20A1, LDLRAD4, CREB3L3, BIN1, UBE4A, TRAF1, BCAS4, KLK11, BBS2, EGFLAM, WDFY2, SLC25A23, AFF3, DUXA, RIMBP2, SLC26A11, HOXC4, CDH22, IQGAP3, MAP4K4, MKRN3, CTDSPL, ACAD10, SP140, KLHL29, RAB12, OLIG3, SHANK2, NIPAL2, TESPA1, NSG1, GNA15, CPS1, OPRD1, NOM1, PCBP3, TXK, RBM22, P2RX4, TNFSF4, MYO9B, ELK3, MYO18B, JARID2, TXNDC8, HTR1E, DAB2, HIGD1B, IVD, PRKAG2, IQCE, ICAM5, HACD4, CNTN3, MGAM, PPP3CC, NOL4L, OLFM3, PDIA6, LDHC, NXPH2, PIK3CG, CIAO3, RNF149, MAN1C1, FBXL16, CACNB2, CHD9, POU2AF2, RNF144B, LUZP2, NELL2, TMEM156, DEAF1, NLRP8, GRAP2, ATF7IP, CLEC16A, PTPRN2, MAST3, PPP2R2C, JAK1, AKAP10, SLC25A20, SACK1F, CCDC60, ZNF534, LBR, ODAD3, ITGB2, DCHS2, CD244, NPAS3, ALPL, RNF157, AMH, TMEM132D, CUX1, ICA1, MLXIP, CHGA, CACNG3, LIMS2, JAZF1, SLC35F3, KCNS1, KCNJ8, CFTR, MAST4, HSD17B2, PPIE, ALOX5AP, SST, CAMTA1, TMEM128, MICAL2, PARD3, TJAP1, CUX2, TMEM71, ARHGAP22, CRY2, ARHGEF16, MATK, TECTB, TEAD4, PRKCQ, MPPED1, GPR83, ABCC10, YJU2B, GCNT2, RXRG, PTGFR, NLGN1, LIN28A, TAB1, ENSA, AFTPH, CALN1, TTC34, CFAP107, CLBA1, APP, MTUS2, VOPP1, CYRIB, WNT10B, CCDC185, BCL11B, GATA6, EPHA10, SAMD4B, KANK1, MEF2D, KIF13A, UHRF1, NEDD9, IL16, FAM184B, LTA4H, ORAI1, PLA2G5, MAP3K5, WNT7A, RASSF3, NUP50, PAPOLG, STK17A, NFATC2, AHR, TRPC7, MNX1, CD81, PAMR1, CAPZB, DNAH10, CIB4, PKNOX1, CYP27C1, TTYH3, LRFN3, TNF, CRADD, PKP3, NRBP2, FCHO1, CDIP1, DTHD1, KIAA1217, NRSN1, ANTXR2, FAM135A, LAMA1, SLC2A6, CHI3L2, DYNC1H1, PRR5L, ADCY1, CCR3, MARCHF1, INPP4A, GRK2, TMEM59L, KCNIP1, BCL7A, SMKR1, PLXNA1, SFRP1, MEAK7, ZNF875, SHOC2, IGSF21, DNAH14, INO80, RP1L1, GATA4, SORCS2, QTMAN, FAM163B, ZIC2, TRABD, METTL27, NTNG1, PREX2, MGMT, SART1, BANP, DENND3, SPG7, MAP3K14, KRT26, SCNN1B, NPAS4, LPO, LPAR1, KCNK3, CABLES1, EBF1, TMC1, TCAF1, TRAF3IP3, DGKD, MAL2, FARP1, XYLT1, PMEPA1, ELAPOR1, ZNF883, AIM2, ADAMTS12, PITPNB, C1S, DNASE1L3, NOSIP, CACNG8, GATAD2A, KLK2, WNT3A, SERTM1, USP24, SPTB, LCE4A, COL8A2, ARSG, PITPNC1, RHOF, PALM2AKAP2, TEAD1, CFAP61, SIX4, NWD1, FRMD4B, FOXI2, LIMS1, RHOG, GRSF1, SLC38A3, SPATA31F3, SGPP2, ANO1, SYT13, PRDX1, ZFP37, VSIG10L2, AOPEP, WSCD2, PDE6B, SOHLH1, TRAF5, MGA, ATG4B, NEUROD4, ASIC1, DLG4, ADRA1A, SGSM1, PTCH1, TRIM44, PLXNA4, RBPJL, BDH1, SHISA7, MCC, ZMIZ1, NR2F1, CDC25B, MYO1D, NOSTRIN, PRDM13, GDPD5, CD53, COL18A1, PROX2, THSD7A, TNS3, CD47, NAT16, ANKH, RAB21, NTN4, SLC9C1, QPCT, SMAD3, GRB7, SMG6, PRRC2B, EGF, LLGL2, NCCRP1, AGBL1, MCF2L, FAM107A, MTNR1B, FGFR1, PLPP3, CYP2B6, CCDC6, GSC2, SLC16A9, ZNF771, ADCY7, LAPTM4B, ANXA7, ALDH1A2, USF3, CACNA1A, UBR5, PRKN, SPATA18, P2RX2, RAB3D, IRF8, ACTL8, KYNU, PNPLA1, ZPBP2, BPI, LDHAL6A, GPC5, PLCB1, DNAJC8, VWC2, PACRG, HCN1, CHD3, SNTG1, DEUP1, CYP2C18, PWWP2A, CELF2, BACH1, PKNOX2, TP73, ARHGAP25, ABTB2, ZNF267, LCK, PRDM2, HINT3, IGF2BP2, HLA-DRA, HM13, ERICH5, HAS1, NPPB, TMEM244, PDZD2, RBMXL2, GSTO2, CNIH3, DNAJA2, RIPOR2, PHACTR1, TULP1, RABGAP1L, ATOX1, ZNF311, VPS50, TOX2, BIK, CRPPA, NCAM1, HMX2, CYP24A1, OSTM1, SLC35F4, ZBTB7C, ABCA3, CBL, MSX1, FBXL20, EDEM1, DNAH12, RALYL, ZNF862, TRIM14, LGMN, BARHL1, ATG5, GNS, ARID1B, PPP3CA, KANK3, PITX2, JADE1, FOXO1, PRR27, PHRF1, ZDHHC14, CREBBP, DKK3, UTS2R, ASXL2, TSSK3, SSH1, DHX40, MAPT, MARCHF2, AFAP1, RECK, RAVER2, SENP5, GOSR1, OLFM1, NPHS1, SYT1, GOLPH3L, HGSNAT, CSMD1, AKAP7, PTPRC, MMP9, COX7A2, ARPC5L, PTK2B, IL20RA, LARS2, DEF6, UBTD2, SHC2, VWA5B1, IDH1, VWA5B2, CYTH1, RAB7A, FUT8, NDUFA10, CAP1, CPXM2, PRKCE, TRNP1, MGLL, MCIDAS, KCNA3, NMNAT2, FAM20B, SLC24A4, MBP, SCAND3, WDR86, CD55, PLRG1, CD101, RASSF5, MYL4, SLC9A4, GRID1, ZNF703, KAZN, RUNX1T1, CSGALNACT1, SLC12A5, VGLL2, MEI1, JMY, C1orf87, GP5, B3GALT4, MAML3, VGLL4, PTGIS, UPF2, OPRM1, APBA2, ATP10A, NF1, PPARA, BCAR1, CCDC102A, MYBPC1, RND1, CRISPLD2, LCE3A, UGT8, SIPA1L2, DISC1, HLA-DRB1, GABRP, RSPO4, ANXA2, STK39, PCSK6, ACSS2, FAM222A, KPNA4, ARHGAP21, DNER, FLII, IQUB, PROM1, CCDC178, LRRC75A, FAM110C, FGF4, DACT2, MGAT5, FBLIM1, HYDIN, SIM1, IGFBP2, TPH2, HTR3C, CERS3, CHMP4B, SLC35F1, ZFP1, KIAA0319L, FEZ1, SCMH1, SYT6, PTPRN, ASAP2, MEIS2, CPA4, FGF14, LPCAT1, TNIP2, TSPAN32, OSCAR, NKAIN3, ANO5, LRRC3B, PROKR2, MYO1A, DIP2C, OR2B11, TCIRG1, TTC33, TGFB1, RAPGEF5, CCDC112, ZNF800, TAF4B, GLB1L, GOLGA3, CCR7, CYB5R2, DRD1, CHRNB1, AGAP1, SIGLEC9, HOXD13, ZNF578, RIN2, TMEM132B, CARS1, FRY, PTPN5, TBXT, HS3ST4, ATP8B4, RAB20, IGSF9B, HPD, PBX3, PRMT8, CAPN13, GNA12, SHISA9, SOX6, MARK2, R3HCC1, SLC38A10, INSR, INPP5K, SND1, ITPA, P2RX1, TNIP1, CADPS, GPR37, CCND3, ELAVL2, ESRP1, C3, PTPRT, PYY, PTPN3, GALM, NID1, SNX29, OTOR, BRSK2, ASAP1, KCNK2, OSBPL5, CDK7, GLB1, CDC42BPA, SHISA6, NR4A2, TNRC6B, SYNE2, CYB561A3, PRDM16, GABRG1, ANK1, NCOR2, CNOT6, DENND2A, LRFN5, SLC43A2, CSN2, FBXL5, MAP2K6, TSHZ2, TMEM63A, GJA3, CYS1, SCNN1G, NUP210, DDX10, DENND1C, PENK, GTF3C4, TELO2, CCDC61, NIM1K, GATM, MARCKS, RFTN1, NTSR2, ZFAT, BCL2, ST8SIA1, ARHGAP10, GSDME, HMGCLL1, PANX2, SLC9A2, ZFP57, MET, ZNF638, PHACTR3, SPAG6, KCNK5, NFASC, MTUS1, HAPLN1, CHRNA3, GPRC5A, SHISAL2A, PRDM14, LRRC4B, KSR2, STMN2, HOXD10, AMN, PITX1, CFDP1, ZFR2, SLN, ZC3HAV1, TYW2, TBC1D9, B3GNT2, STXBP1, TMEM163, USP3, LSAMP, MSX2, BRD1, P2RX3, PDE9A, CCDC80, STRIP2, EBF3, LRATD1, ABO, ATXN7L1, CELF4, HINFP, THEMIS, MED13L, ARHGAP42, CLEC19A, LAMA5, RAC2, TFAP2B, ST3GAL1, NOTCH4, SYCP1, NYAP2, DLX5, NRG1, LMX1B, GPR153, C2CD2, GSTO1, PREX1, RABGAP1, BRINP1, KLHDC8A, CDH11, CPAMD8, HDAC9, HSPB6, TSPAN14, OR4C6, WTIP, CDYL2, SNTG2, SLC35E3, MYO3B, PEBP4, PCSK9, ATXN1, ABCC9, ANKRD11, ST18, VTA1, HAS3, TCERG1L, ESRRB, EYA1, TRIM27, HHAT, MYOF, EGLN3, SSR3, TFAP2A, SLC25A37, APBB2, ZC3H12D, MUC4, ACBD4, TIGD4, KCNN2, CDCP1, DIAPH3, MYT1L, HLA-DQB2, CHLSN, CDH18, MAP1LC3BP1, SRSF4, HIPK1, HHLA2, PTPRJ, CPNE7, SREBF1, PTPRQ, MYO5C, AJAP1, EPB41L4B, METTL22, PTX4, PAH, KCND2, SPTBN1, PDE1C, KIF19, WBP2NL, RBPJ, PRIMA1, PLD5, UBXN11, SEMG1, ETS1, TREML4, C1QTNF8, ZBED8L, RXFP3, IL18RAP, ASF1B, QNG1, GDF7, CBX8, NTN1, HOPX, PLEKHM3, NRXN3, SLC12A3, C1orf94, FOXA2, GSG1L2, CFAP300, FAM237A, RGS14, LARGE1, PANX1, MGAT4A, ARHGAP24, SCAMP2, ARHGEF3, SOX17, SAE1, SYT7, PKN1, IQGAP2, RILPL2, PIP4K2A, LUZP1, KCNJ15, RSPO2, RAPGEF4, PAG1, ASPG, XPO7, ADAMTS20, JMJD1C, PALM, UCK2, CCDC88C, TMEM151A, UMOD, EPCAM, OTOF, PLEKHA1, VSTM4, SUB1, TPRG1, RTL6, DRC10, INPP5D, CCDC152, SOD3, SLC22A3, ATF7IP2, ACOT7, EPHA3, GSG1L, MEGF6, NKX6-2, KITLG, RGS9, IL34, CFAP65, SFTPC, JPH3, FRAS1, NRTN, PIGR, AKAP13, TNRC6C, KALRN, SPOCD1, SEMA4A, KRT12, HNRNPC, C1orf53, CES1, CABCOCO1, APC2, CCNA1, RTN4RL1, MADD, ADARB2, CD96, FBXO47, CD164, KCNK10, ARRB1, SMYD4, MAP3K8, RBM11, APBB1IP, TBX15, OR5AU1, TNFAIP8, CFAP100, IQSEC1, GALNT9, CACNA1C, OR4D2, C19orf38, MASP2, SLC5A8, MAP3K7, BBX, LTF, KCNG1, TASOR2, VAMP5, MDGA1, IFT172, STAT1, FGF12, DIP2A, KCNA5, COL22A1, MBNL1, RAB2A, PPP1R3C, HIC1, GRM6, ZFP90, FNDC3B, SH3BGRL2, REEP5, SLC39A14, PRDM9, GRAMD1C, GMDS, LBH, RAMP3, GNG7, CD226, MYH9, SUMO3, PCNX2, TRIM62, RARB, SPTBN4, SERP2, ZNF880, SLC39A8, INTS6, CCDC33, NOTCH2, EYA2, MGRN1, PGR, PRPH2, DOCK8, CR1, CTNNBL1, VCAN, IFI16, KLF6, VSTM1, SPHKAP, TUBA1C, PLOD2, MNAT1, CORO1A, WIPI2, IQCM, HERC5, TRIM8, HS3ST6, CA10, CLPSL1, SLC34A2, APLP1, LYST, TAFA5, ZNF107, TCF7L1, GREM2, TSPAN18, TMED9, EHD1, SLC17A1, KAT6B, PTGER3, C2CD2L, SEMA6D, MDM4, SLC52A3, MYO5B, CSNK1A1L, SERINC2, SCARA5, DEFB121, CDC14A, OR51D1, ECE1, C10orf143, SUGCT, BUB1B, ERRFI1, HMX1, JAKMIP3, ADAT1, FAXC, SLC15A5, EEPD1, NCKAP5, ESRRG, NT5C1A, TASP1, POM121L2, NAV2, TMEM101, PIK3CD, LRRC14B, HHIPL1, GRIN2A, CLEC2D, CHRDL2, CHRM3, PRPSAP1, PDE10A, MXI1, UXS1, MYOM2, CHST8, ZNF169, RAX, SVIL, CTR9, HEG1, BORCS5, EDN2, ANKS1B, TARS3, BLTP2, KCNMA1, ACSF3, RALGAPB, SNN, WIF1, ERG, OPALIN, DRAM1, AUTS2, SLC7A7, TRIM4, SOX30, SMTNL2, CHAT, DNAJC28, DLG5, PDPN, ITPKB, RBFOX1, PDLIM1, HCN2, ARMC2, PRKCZ, LAPTM5, ST8SIA3, PIEZO2, DNM3, QTGAL, SGMS2, CNDP1, TMEM131L, PROZ, STK10, CCNB1IP1, STK24, PLCL2, EXOC3L4, PDE5A, COL2A1, CUBN, ARID5B, FSIP1, PGS1, CDIN1, NKX1-1, CYFIP1, FLNB, STK17B, EVX1, NFATC1, LY6K, PPFIBP2, RTF2, PDXK, LSM2, CAPN2, DNAH9, TRABD2B, EPHA8, CINP, KCNJ4, NALF1, TNFSF14, GRIK2, DOK6, PIWIL3, GFPT2, ONECUT2, SKOR1, MFSD2B, GSE1, HAP1, KNDC1, SKOR2, ARHGEF10L, ZMYND15, LY6L, CD84, MMEL1, ABCC4, PARVB, TTLL4, NOTO, ADGRB1, GNG12, CDON, GRIN1, ATOH8, MOB3B, KCTD11, TP63, FOXL1, ITGA3, CPA5, LRMDA, FAM222B, NUAK1, NEUROD2, SF3B5, DMRTA2, SORCS3, LHFPL3, TRIM15, DLL1, ZNF79, BARHL2, USH1C, ESYT2, TRPM3, RPTOR, MC3R, MEIS3, MPEG1, CADM1, FADD, RELN, HSPB8, HK2, SUSD5, ATP2B4, PRSS3, CYTH3, C1QL2, AIP, TENM2, NCK1, PHACTR2, WSCD1, NPTX2, IRF2, KRT19, NTRK2, LY96, HADH, HTR6, FRMD1, SPPL3, CAMK1D, OTOS, KLHDC4, EGFR, KIF13B, LY9, GRAMD1B, NXN, GABRB3, DAW1, ITPRID1, NADSYN1, WT1, FOXF2, SH2D1B, SIPA1, GFRA1, PTPRB, DNM1, C12orf75, H2BC5, OASL, BACH2, RBM39, CCSAP, ANKRD26, CCDC200, RNF225, GPR156, CELF5, PLEKHF1, IKZF3, PER3, GPR65, PCCA, SGCZ, ZKSCAN7, LRRC4C, THADA, DUSP22, THBS4, DCTN2, ARHGAP18, LRCOL1, TMEM229B, NCAPG2, ADAM18, TFAP2D, TUBG2, FHIP1A, IGF2BP1, IL9, FAM110A, IGF2BP3, SARDH, TENM4, PITPNM3, GOLIM4, UTRN, PDE11A, ADAM29, CDC37, ZC3H12A, NME5, RASAL1, FUT9, B3GNT9, TTLL12, PAX5, FBLN5, CXCR1, ADAMTS14, EPHA6, SEL1L, RIF1, MICAL1, PEX10, LHFPL2, RAB27A, DCDC2C, GGNBP2, OR10H1, CTNNA2, MICU1, EPB41L3, EFHC1, ADAMTS9, NRP1, SIVA1, AGR2, LZTS2, SYT10, PLCXD3, PRELID3B, BTLA, PNISR, VPS26B, CHD7, BUB1, CTSV, IL17C, CFAP58, MAPK8IP2, GORASP2, CENPM, ADGRD2, PRPH, MDGA2, PCED1B, DLGAP2, TRIM36, MAML2, CMTM7, EPS8L1, LCLAT1, ARID5A, LEPROTL1, SHPRH, SIK3, HDAC1, TRPC3, CCND1, ACSS1, PLEKHG5, UGCG, PRRX1, SLC25A25, NEDD4L, RFX6, GABRA6, CPLX2, ONECUT3, PTF1A, LHX6, ARHGAP29, NUMBL, KRT9, TBX4, CNN1, GALR1, RGS7, DPYSL3, SCML4, OR4C15, PRLHR, FGF9, MAGI2, GNAT1, WDR90, MPZL3, SLITRK3, MTMR7, KLHL1, SLC6A15, ASB3, GDAP1L1, ZNF831, RFC3, CNDP2, TLN2, NDRG1, ADAM33, KCNC2, ADAMTS16, COMP, EPM2AIP1, ANO3, DLGAP3, SPAG16, SYT16, SURF4, RADIL, MAPK10, CD48, PKD1L2, MCTP1, RHOH, SSTR1, ERN1, EPSTI1, SNTB1, CFAP69, ESR1, CLDN14, YWHAG, TMEM67, CACNA1B, UNC13D, DGKB, TNIK, KLHL30, USP6NL, LVRN, GRM8, MAP4K2, IL21R, CHRNA6, PAX6, TRIM61, SORBS2, RIMS1, CDH8, SMAP2, CTSZ, EGR4, C10orf90, ACYP2, KCNH7, SPTLC2, ITGA2B, TBX18, MYOD1, GJA1, DDI2, TTYH1, EPHA4, SLC30A10, ZDHHC21, TMEM271, FBXL7, ASCL2, TCEA3, GMCL1, FBLN1, ATG14, KIF25, TMPRSS9, RERE, RGS6, APMAP, PANX3, RCAN2, NR1D1, HTT, ODF2L, ASAP3, MDFI, GAD2, ZBTB7B, SIM2, PPM1N, SLC40A1, KCNT1, RFX2, LASP1, ATP2B2, GDF6, RALGPS1, GHR, NAP1L4, NCK2, COL6A5, SLC1A1, LANCL2, IL12RB1, WNT3, STIM2, ZNF680, GALNT17, NUPR2, MECOM, EPN1, HUNK, ADAMTS15, UNC79, OSBPL11, NUDT13, CCDC73, DMRT1, CIB1, CRYBG1, ZYG11A, HDAC4, SPIDR, CASR, ZNF217, ZNF853, SLC6A5, RAP1A, ADGRG7, XRCC5, GABBR1, SRSF10, EPB41L1, CAPN14, C12orf42, ABCG1, DNAH3, CHD5, ZNF471, NSMCE2, GGACT, LILRB1, CD70, GPR62, WFDC1, FECH, PFKP, TBC1D22A, MIDEAS, PLXNC1, LFNG, DOCK5, GLIS3, EP400, SLAMF6, GAREM2, CD44, ASS1, GPC6, JCAD, RPL11, PTCHD3, NOS1, CRH, ARHGAP26, GAD1, MGST1, HIVEP3, CDCA7L, KCNU1, TM9SF2, ZNF212, DUSP3, CFAP74, TMED10, DIPK1A, RAB8B, R3HDM4, ZFHX4, LACTBL1, PRR36, OR2C1, ERMAP, PAX9, LAX1, PRKRIP1, SOBP, ZSCAN25, MED15, UPP2, PPP5C, PTN, USP10, IQANK1, ECHDC3, GML, TBL1XR1, GYPC, XKR6, ISG20, MRI1, ATP2C2, CBFA2T3, DHX8, OTX2, ADORA2B, LINGO1, ARK2N, SBF2, KCNIP2, LRRC15, KIT, DAPK1, STK32C, BTBD9, ANGPTL6, C10orf67, NECAB2, UNC5A, TMEM243, KCNH4, CARS2, BCAS1, FGD4, SORCS1, TBC1D14, LYRM4, DCPS, LY6G5C, FOXA1, GNAQ, SEPTIN8, PATJ, ATP2A3, RETNLB, SCG2, SLC6A12, ZNRF2, BCAM, EMB, CPNE4, SEMA4D, FEZF2, OTOG, CBLN4, EED, CKM, BPIFB1, PPP1R14C, TERF2IP, TPGS1, BSPH1, LRRC2, ADRA1D, DRC11L, SYNE3, CFHR4, GLI3, PTPRG, CILP2, FAM120B, KLHL2, PSMA7, LCP2, HOXA2, ZG16B, AGPAT4, CFAP77, CPD, ALKBH7, PRSS21, MOGAT1, PDZRN3, PRDM6, CNTN4, TRIO, TNFSF11, NFIX, CD58, ADCY5, ZC3H18, PDE4B, CDH4, MYH14, DNM2, SKI, PIMREG, MYOM3, LETM1, AGO2, TDRP, SLFN12, TMC6, ROR2, PCMTD1, CNNM4, SPMAP1, LPIN1, LSP1, SDK1, ZNF704, HIPK2, NR5A2, OR2V1, GPC2, VENTX, CHFR, UCP2, EIF2AK3, ZNF324B, OLFM2, LBHD2, ADCY2, C4orf50, PAPPA, PRKAR1B, APCDD1L, APTX, PVALB, GPR6, BAIAP2, PRRC1, LHX3, GNAS, ZC3HC1, RNF216, SYT12, RERG, SCN3B, SASH1, SH3BP4, SOX14, CHSY1, ABTB3, ERBB4, NARS2, TRPM1, RUNX3, UNC93B1, DPP6, TACC2, LGR6, SPSB1, BATF2, COL4A2, CACNA1I, RAD51B, EVX2, SLC38A8, SEPTIN10, NAV3, FCMR, GRIN2B, UGGT1, GALNT18, SFI1, KBTBD11, RASA3, KIAA1549L, SMARCA2, ABCC1, DYNC2H1, GNG4, JPH2, AKAP9, SLC9A3, BEND7, NIBAN1, PTGER2, GRK6, BTN3A2, INF2, TRPC4AP, PPARG, KCTD1, ZDHHC13, KIAA0513, CALB1, SYBU, BABAM2, PTH2R, AGPAT5, KATNIP, PRKCG, FBXO31, GRM1, SH3RF2, ITIH1, PCK1, ROBO3, PIP5KL1, SCGN, SLA2, NFIA, GPR20, ZAR1, PCTP, PRKCH, ABCB10, ZIC4, SMYD3, MOG, DSCAML1, FZD5, SEMA4B, SACK1H, NDE1, LHX2, TSKS, CPLANE1, TBC1D16, NCAN, MACROD2, COL8A1, PACC1, GRID2, SP6, HLA-DRB5, PLPPR1, KCNA4, POU2F3, RNF222, HS3ST3B1, MDFIC, RYR3, CSMD2, DISP3, SRD5A2, FAM107B, DZIP1, UBASH3B, RARS2, FAM13C, EHF, VSTM2A, MAEA, KCNIP4, GAS7, TAC1, DNAH11, CAND2, MCPH1, C1orf21, ABR, NEURL3, CERS6, FKBP6, PEX5L, MINAR1, PIK3AP1, GRIA1, CNNM2, HOXD3, SLC16A3, RGMB, PCDH9, EN1, CRB2, SYNGR2, NPHP4, HPCAL1, RLN3, GPR68, LHPP, HPS3, SHANK1, GPR26, SLCO3A1, NFIC, BMP7, IKZF5, ZSCAN18, SLC4A11, ADAR, NKAIN4, CFAP299, VSTM2L, FGF5, TBC1D12, COXFA4L2, B3GAT1, CACNA1H, SEPTIN9, SPOCK1, FRRS1, ADGRD1, PIWIL1, TOM1L2, CYFIP2, PKP1, FFAR4, FBXO21, DOCK2, NCR2, B4GALNT3, EIF2B3, CALCR, ZNF496, C5AR2, XPO6, NLRP7, ZNF710, ZNF423, KIRREL3, LHX5, BRD7, NHSL1, COL13A1, YWHAZ, PPTC7, POU4F2, ARHGEF12, DPYSL2, WNT5A, IL23A, GRB10, TUT4, KCNS3, CHGB, AMZ1, S100P, USP22, ABI3, NEO1, NIBAN3, RBM26, ZNF827, TBC1D5, NXPH1, NTM, TAS1R3, SETX, CHID1, HNRNPH1, FMN2, ASCL4, ZSCAN1, NINL, RTKN, PCNX4, HTR3A, ZDHHC17, JPH1, ARID1A, TET2, CIMIP1, AFDN, ADCY8, DAPK2, MXRA8, HDAC7, RAD51AP2, NFYC, NALCN, CPM, MNDA, USP40, TTC6, CADM2, TRIM42, MUC19, ASH1L, IHO1, SETBP1, FBXO40, ONECUT1, SLC75A1, ECHDC2, LAMA3, ADGRA1, ADGRV1, MELTF, ARF1, NFIB, BMS1, PTPRM, DRC8, TINAGL1, IL6R, PCDHGA1, TRAPPC10, MAGI1, GRIK4, PFKFB2, CMIP, SLC39A11, PHOX2B, TBCD, TMEM181, TMEM165, TRAK1, ARHGAP28, TNXB, NSL1, NGEF, VPS37C, TNR, CLN8, DHX32, CACNA2D3, CNTN1, SLC47A1, NELL1, ATN1, QRFPR, NRXN1, KLC3, S100A14, ELANE, RAP1GAP2, SPRED3, DTL, NLRC5, ABHD10, TTC7A, LRIG1, ABLIM2, SEC23B, CDH20, ZNF385B, ARPP21, COL4A1, ADAMTSL1, GLT1D1, FMOD, APOL1, ACTL9, RNF166, GREB1L, S100A16, ZNF729
Column: 13148_2025_1877_MOESM5_ESM.xlsx-Sheet2-UCSC_RefGene_Name

Paper: PMC12048995 (part 2 of 2)
